Source: Rummagene, which extracts columns of genes from supplementary tables. Genes are given as human symbols even where the study used another organism, and not in the table's order.

Genes (5): HCN2 SHOX2 TBX18 TBX3 TBX5
Column: cells-12-01381.pdf-0-Experimental_Group_Name

Paper: PMC10216671
